Paper: PMC10832174
Source: Rummagene, which extracts columns of genes from supplementary tables. Genes are given as human symbols even where the study used another organism, and not in the table's order.

Column: 12876_2024_3149_MOESM4_ESM.docx-0-DMR_node; 12876_2024_3149_MOESM4_ESM.docx-0-Annotated_genes
Genes (16): ALDH3B2, ELF1, FMN1, FOXK1, HDAC4, KAZN, KCNQ1, NFIX, PNKD, SLC6A19, SULT2B1, TNNT3, TPM4, TSPAN9, ZBTB38, ZC3H3
